Paper: PMC6535219
Source: Rummagene, which extracts columns of genes from supplementary tables. Genes are given as human symbols even where the study used another organism, and not in the table's order.

Column: peerj-07-6978-s006.docx-0-Symbol
Caption: × 10−20. These up-regulated genes related to the “extracellular exosome” term were summarized in **Table S2**  Up-regulated genes list related to the “extracellular exosome” term  Click here for additional data file
Genes (144): A2ML1, ACP5, AKR1B1, AKR1B10, AKR1C1, AKR1C3, ANO1, ANXA9, ARHGAP23, ARSD, ATP1B3, BBOX1, BST2, BTG2, CALB1, CALML5, CD14, CDSN, CEACAM5, CFB, CKMT1A, CKMT1B, CLCA4, CLIC3, CNFN, CPE, CRYAB, CST3, CSTA, CTSC, CTSD, CTSF, DSC2, DSG3, DSP, DUOX2, ERV3-1, FAT2, FUCA1, FUT3, FXYD2, FXYD3, GCNT3, GGT6, GLUL, GPX2, GSN, H1-4, H2AC13, H2AC18, H2AC19, H2AC6, H2AC8, H2BC18, H2BC21, H2BC5, H3C10, H3C14, H3C15, H3C4, H3C6, H4C14, H4C15, H4C16, H4C5, H4C8, HLA-DRA, HLA-DRB1, HLA-DRB5, HSPA2, HSPB1, HTRA1, IL1RN, ITM2B, IVL, KLK11, KLK12, KRT1, KRT10, KRT13, KRT14, KRT15, KRT16, KRT17, KRT6A, KRT6B, KRT6C, KRT9, LCN2, LGALS3, LGALS9, LOXL4, LYNX1, LYPD2, METRNL, MTPN, MUC16, MYH14, NDRG2, NEBL, NHERF1, PGAM2, PI3, PIK3IP1, PKP1, PLA2R1, PLXDC2, PRSS3, PSCA, RAB15, RHCG, S100A14, S100A4, S100A6, S100A7, S100A8, S100A9, S100P, SBSN, SCEL, SDCBP2, SERINC5, SERPINB1, SERPINB13, SERPINB3, SERPINB4, SERPING1, SGSH, SLC37A2, SLPI, SPINK5, SPRR1B, SPRR3, SULT2B1, SYT7, TGM1, TIMP3, TMC4, TMEM106B, TMPRSS2, TNFSF10, UGT1A6, VAV3, WNT4

Column: peerj-07-6978-s005.docx-0-Gene
Caption: using rTaq DNA polymerase (TaKaRa, Tokyo, Japan). The primer sequences are listed in the **Table S1**  Table of primers for RT-PCR  Click here for additional data file
Genes (29): ADAMTS1, ALOX5AP, CDH11, CDKN1A, EGFR, GAPDH, IL6, KLF4, KRT10, KRT14, KRT15, KRT16, KRT17, KRT18, KRT5, KRT8, KRT80, KRT9, KRTDAP, LRRN4, PDGFA, RPTN, S100A12, SPRR1A, SPRR2E, SPRR4, THBS1, TP53, VEGFA
